Source: Rummagene, which extracts columns of genes from supplementary tables. Genes are given as human symbols even where the study used another organism, and not in the table's order.

Genes (29): AKR1B10, AQP4, ATP4A, ATP4B, BGN, C2, C4BPA, CCKAR, CCL20, CFTR, CHIA, CPA2, CXCL9, ESRRG, IDO1, IGSF6, KCNE2, MAL, MMP1, MMP12, MMP7, MMP9, PLA2G7, PLEKHS1, PSCA, SAA2, TRIM31, UBD, VIL1
Column: v1.xml-Table_3-Symbol

Genes (7): CTNNB1, ETS1, HIF1A, MYC, NFATC2, RELA, STAT3
Column: v1.xml-Table_4-UpstreamRegulator

Genes (9): CTNNB1, ETS1, FOXM1, HIF1A, MYC, NFATC2, RELA, STAT3, TP53
Column: v1.xml-Table_5-UpstreamRegulator

Genes (14): BGN, CLDN2, COL1A1, COL1A2, COL3A1, EPCAM, IFITM1, MMP12, MMP14, MMP9, PDGFRB, PLAU, TIMP1, VCAM1
Column: v1.xml-Table_6-Human

Paper: PMC5524517
